Paper: PMC10552687
Source: Rummagene, which extracts columns of genes from supplementary tables. Genes are given as human symbols even where the study used another organism, and not in the table's order.

Column: szad049_suppl_supplementary_table.xlsx-UP_J0_Down_J2-Gene_Symbol
Caption: genes being respectively down-regulated and up-regulated in D2-HSC compared to D0-HSC (Fig. 1D and **Supplementary Table S2**)  Click here for additional data file
Genes (1741): PACRG KANSL1 MED13 PMAIP1 CDC14B INTS6 ABI1 H3-3B YJEFN3 ARHGEF1 MAPRE3 ATXN1 MTURN S100A13 PPM1B FOS ACBD3 VEGFA DDAH2 H2BC5 CEBPG RUFY2 GPRASP1 CIMAP1C PPP1R3B OGA EDN1 H1-0 TTN ADA2 TPP1 TANK CASTOR2 RNF138 BIRC3 MAP3K3 ZNF281 ZNF329 NR4A1 NPIPA8 KLF10 USP30 TRAF1 IFT43 CLDN1 PNN BACH2 TMEM130 TOGARAM1 CXADR ZSWIM6 CGRRF1 TIMM23B SLC22A15 TGFB1 FOXO3 JUND NAIP SLC25A33 H1-3 ADGRG3 HLA-B ERLEC1 NEU1 CLEC2B PPP1R15B ERLN CDYL IQSEC3 NFKBIZ BCL6 SPOCK3 MAPK8IP1 ARHGAP15 ABCA1 ZFAND1 CSF3R FBXO11 RHBDD2 PSTK METRNL DERL1 INO80D SLC16A14 FAM3C LETM2 SNX30 JUN ZNF473 CHD9 NPY DYNLL2 SPAG1 PACS1 STK16 TNFRSF12A GCC2 AZIN1 CCDC28A SMARCD3 PPTC7 WSB1 ERBIN SERF1A ING4 SUN1 IRAK2 ZNF292 TMEM217 HYKK RORA P2RX1 PATL1 NPR3 ZNF791 ZNF687 H1-4 GAS7 UBE2E3 TAOK3 NOTCH2 ZNF429 PLCB1 PLK2 PLAU TES ZNF805 B3GNT5 FBXO32 TOMM20 IGBP1 SIK1 ABI3BP SDCBP2 RND1 FBLN5 CASD1 ANKRD36 ARID3B VEZF1 GBP4 TCN2 HYCC2 USP27X MT1E C1RL FAM209A LENG8 CALCOCO1 TRIM74 SUCO ST13 TIPARP CNMD DLGAP2 SPSB1 LATS2 PABIR3 TRAF6 MAP9 RSL24D1 KLF7 U2AF1L4 DNTTIP2 TRIM73 NIN KDM6A UBL3 FAM20B PNRC2 LMNA SLK KLC1 PLAUR GKAP1 CCDC59 ANK3 MAPRE2 STX1A RIN3 ETNK1 GINM1 CSF1 DDX3Y CCDC160 SESN3 LRRC23 TRIM39 ETV3 HSD17B3 CTNNB1 TIAM2 ELF4 CRBN GTF2F1 RAB28 KPNA4 FOXO1 CYTH1 OSER1 PDZD8 GMFB PSPC1 WBP1 ULK4 ZNF124 RPGR PXDC1 DNAJB6 SEC31B MYO15B TEK ZNF844 GPR3 BNIP2 ZRANB1 MYADM MDM4 WDR37 MAP3K1 MEIS1 GADD45B MSRB3 ZNF80 NAF1 CD74 TSPYL1 CPEB2 ANKRD36B PLEC ZNF846 H2AC25 ATXN1L NR3C1 ATP9A EIF3I UFC1 PPBP FLT3 BAZ2B JUNB RBBP6 GPR132 ATXN7L2 THRB ZNF14 FBXL17 RRN3 ARL4C SPAG9 SOS2 TSC22D2 TSPAN2 MT1A CR1 VGLL3 PMEPA1 PTP4A1 PLK3 CARD19 MPP7 RRAS2 TRO GRK2 FBXL14 TMCC1 GPATCH2L TAF7 CHD3 SETBP1 RAB21 IFIH1 ACVR2A FBXO33 CHN2 CNOT6L CYP1B1 MTMR10 SEMA3C SFPQ ATG14 SMIM14 PLEKHM3 NAMPT PSMD12 RB1CC1 CEP70 FXYD5 B4GALT4 NBEA MFAP4 TMEM88 PPP4R3A DIO3 CABLES1 LIMCH1 IFRD1 MED17 PPP1R15A ZNF91 LRRC37A STARD10 MTPAP PRKACB YPEL2 DCP1A PTPRM MAP1LC3A REPS1 PNRC1 RASGRP4 RNF6 PPP1R16B MTMR6 GABBR1 SNIP1 CREB3L2 GADD45A SLC25A26 RAP2B KLF12 TAGLN MSL2 MAP3K8 CEP126 TRAM1 LPP SLCO5A1 SP3 RIN2 STK35 WBP11 URGCP PDGFA DCAF16 CCNG2 DHX8 ITCH ABTB3 SLFN5 N4BP2 SIAH1 MTRF1L RAB22A ID1 DNAJB9 WDR47 NFKB2 WDR13 AMBRA1 CYRIA ZNFX1 SLITRK4 ST8SIA4 HSBP1L1 TNKS2 TNNC2 ARPC5L PLEKHO2 HERPUD1 SLC17A5 GABARAPL1 OR5K1 ARSI TRA2A RRP12 STAM PCDHB13 COG3 ITGB8 CCNI COPB1 ZNF529 ZDHHC18 FAM219B WDR20 RASSF1 NFKB1 DNAJB11 GYPC ANKDD1A SLC35B1 CTRL HHAT RGS1 APOL3 CDKN1A DOK2 NPM2 SPATA6L GNB4 AP3S1 CPEB4 PCF11 CEACAM4 ARHGAP5 HERC3 SH2B3 ERMN PHF10 ZNF667 ZMYM5 CERT1 ANKRD13D EIF3E PDE4DIP PTX3 SFSWAP LYZ AREG ZFP36 PDGFD PDZK1IP1 MMGT1 PRRC2C B3GNT7 IRF2BPL PPP1R2 CRAMP1 DNMBP ZNF516 MARCHF6 NEURL2 PITPNC1 KLF6 WHR1 BABAM2 ABCD3 TIA1 CNOT2 TMEM63B MLF1 GORAB NFAT5 LRRC37A3 KLHL15 MT1H PUM2 MUC1 NPIPA1 PRKCH SPATA2 CMTM3 ZNF432 SCN9A NLRP3 ZC3HAV1 POLB DUSP5 PQBP1 LINGO2 H2BC21 TTC32 LYST CAMK2D ATP8A1 GTPBP1 PIK3R1 BTBD3 NAA16 ELL PRKCG SERPING1 CASP12 KAT7 TXNDC11 NDRG1 MCTP1 STK17A ZBTB26 ZFAND5 ZNF521 LCOR EIF2AK3 CFAP210 TRAF3 RBM33 SH3BP4 UBA6 ARF6 HHEX MOAP1 SRSF5 NFKBIE IRF9 NKAIN2 FAM169A NR1H2 FOXO6 TAGAP MN1 SPP1 TMEM167B EMP3 STK17B KAT2B SHOC2 TENT2 ZNF586 ENSA TAPBPL NPIPA2 PEAK1 BTG3 RNF114 APOM ST3GAL1 INO80E MARCHF3 TNFRSF10B IFI44L IL1RAP RAB2A ING3 CRY2 DUSP10 PRKAA1 SLC2A11 KBTBD8 SELENOP IFT57 ARL4A IFFO2 HLA-DRA PPP1R18 PARP6 SLTM BSDC1 JMJD6 ADIPOR1 DENND1B TRIM22 CFI ATG13 ADCY4 KLHL28 SERTAD3 THEMIS2 CLTRN NRIP3 ZNF26 PNPLA8 CEP135 OVGP1 LPAR2 IFIT2 HIPK1 CRABP2 RPS6KB1 FHL1 EBF4 KBTBD2 CEP112 TSC22D1 CDKL2 SLC9A7 IER3 DPYD SKIL HERC4 CASP4 DNAJC27 EIF2D DNAJB4 SNRK GYPE ZEB1 PTGER4 VAV3 OTUD4 PLEKHA2 TGIF1 CD83 SERPINI1 ESYT2 IL23A SGIP1 FGD5 JMJD1C RAB37 RIPK2 TLK2 FBXL5 RASGRP2 SEC24A CDS2 EREG PPP1CB WASL KIZ NFKBIA ZNF331 EPC1 PLAG1 FCMR CCDC171 AKAP8L DENND5B FBRS CFAP70 BBX AFF1 RGS2 DSE H2AC8 SPTLC1 SEMA6A KCMF1 NBPF19 OTULIN GRAMD1A MEX3C MIDEAS KRR1 CNST CRY1 MSMP APLF COQ10B PLCB4 CXCL2 SEC24B JUP LRRC32 ALOX15B ZNF12 PRKG1 SFRP4 AFDN CHRM3 MAML2 UBE2H PLD3 BLOC1S2 REST RNF125 CHIC2 LPAR6 ADAM32 ALG13 POGZ SPHK1 ADAMTS6 TMTC2 IL6 ADM SENP5 SMG1 BCL6B DNAJC4 CR1L TP53BP1 EGR2 ZNF394 ZNRF2 UNC5B ECE1 DMXL1 GOLGB1 MEF2D THUMPD1 PLAAT4 DMKN IKZF1 H3-5 TGFBR2 H1-10 PLEKHF2 CBLB ZNF266 TCF4 KLF3 CAMLG SAMD4B RELL1 REV1 CHD1 TMEM87A SATB1 BEX2 ITSN2 CNTF CAV2 MYCT1 SNTB1 ING2 LRP1 CHKB TNRC6B H4C12 SERPINB8 SAMD8 RNASET2 SERTAD2 TLE4 EVA1C MYO1C SLC35D2 EEIG2 MED13L IL18 DCLK2 TACC1 MKNK2 SLC37A1 KDM4C NAALADL1 NRP2 MBTPS1 OS9 NOCT SPOPL CXCL16 FXR1 CEP95 MT2A FKBP14 TVP23A ZNF227 MEF2A MFSD11 RHOB PHLPP1 FGFR1 LRRFIP2 CYTH2 CDV3 MAK CD37 ZNF776 CRTC2 BRD1 ID3 IDS SOD2 PLEKHM2 ADPRM CYP2B6 USF3 ANXA1 CEMIP2 MT1G SERTAD1 ARL5B SF1 GJC3 NUDT17 NFKBIB RPS6KA6 SIDT2 SMOX HLA-DOA BRAF UBE2B SLC35E1 ARSD UHRF2 USP9X BHLHE41 PTPRS ZNF19 MAPK8 DYNLT3 H4C1 RSRC2 R3HDM4 SEC61A2 LTBP4 ATXN7 PTP4A2 UBQLN1 RBM38 LYRM1 PARP8 MDK KDM3A LRCH1 FEM1C SMURF1 KLHL24 SNX25 ZNF254 ZNF800 MIOS CDK17 PLPP5 RBM4 PLA2G1B LST1 POLD4 ATP2B1 CCIN FOXN3 BUD31 NANOGP8 ATXN7L3B EIF3L WASF2 PRSS57 LRIG1 MIDN CLK4 SNX13 IRGM NBL1 LMBR1L ARHGEF7 CDC42SE2 FAM8A1 HELZ CD109 TAB3 TLR6 KDM2A RNF217 RLIM HLA-A RAB33B TMEM185A UBE3A RGS16 ZNF277 WHRN NR4A2 RHEB RABGEF1 DDIT3 BEX5 CHMP4B ZNF256 RAB2B FHIT RC3H2 NEGR1 PLB1 SORL1 MICAL1 CDS1 ACAD11 LCA5 CCDC146 PELI2 DAZAP2 VAMP1 FOXP1 ADGRE5 ELF1 KLHL18 RANBP2 KLF5 ADAM28 FMNL1 B9D2 NFE2L2 ZBTB16 ERO1B KLF11 SERINC1 MYEF2 SETDB1 ZFY PAF1 MAL BPGM OPTN NANOG ADGRE2 AHNAK HOOK2 PPP4R1 GABPB2 FAM13B CYLD OCIAD1 ARGLU1 EMCN NFATC2 DUSP16 SNX16 USP12 HK1 NPIPA5 SIRT1 SEMA7A SNX9 FYTTD1 KLF4 TET2 SLU7 PRAM1 SQSTM1 ANXA2R SETD2 ZHX2 RELA PTCH1 TNFRSF14 ZCCHC2 TNFRSF10C CUL5 ELL2 BEX1 ARID5A SCML4 USP36 CYB5D1 STIM2 CREB5 MMP7 EMP1 LRRFIP1 GARIN4 SLC25A36 ETS2 HECA WDR49 EZR CUBN TMEM8B BRWD3 RASSF6 IGF2BP2 VCPKMT DHX40 HLA-DQB2 HABP4 NPIPB5 PHF20 CRIP1 NUP58 HLF VIM ACOX1 RAB5A MYL5 RILPL2 CNOT8 TNS3 RANBP6 PTPRE TRIB1 DNAJB5 EIF2A UBC USP42 DNAH1 CALCOCO2 YPEL3 ATG16L1 RBMS2 ZNF3 NPAS3 TP53BP2 DUSP2 NLGN3 CTSO CEP85L LMTK2 SMARCD1 ACR HES1 ETNK2 CASZ1 RLF CHMP2B PGAP1 FLNB FBXO42 UBAP1 WTAP TOB2 PHLDA2 R3HDM2 RNF38 AMFR ABHD17B DNAJC25 ARAP2 MAPK6 SF3B1 FHIP2A OTUD1 TBCC EZH1 PPP3CC ZNF669 IPO5 ZXDA TTLL3 CREBRF VAMP3 STOML3 TARBP1 CIMAP3 GRK5 TOB1 LYSMD3 COL6A1 PIK3CA TBC1D2B PKN2 ANKRD12 NFKBID ETF1 ZSCAN2 LRRC25 BST1 SYCE2 ENPP2 LAPTM4A PHC3 ABCG1 DLG4 KMT5B SPRED2 EID3 DALRD3 RCL1 MAF ZBED4 OPA1 LUZP1 SARAF OSBPL2 PJA2 SPEN CASK TBC1D15 CRYGD MAP2K3 TNIK SMAD7 ZDHHC7 ZNF136 ZDBF2 STX5 ADGRE1 MXD1 EGR1 MAPK10 RBM39 JMY H3C1 OGFRL1 CSNK1E NPIPA3 FAT4 RUNX1T1 IL6ST TBC1D23 GAB2 TMX4 PATJ SLC8A1 PFKFB3 CSRNP1 RBM23 PRKAB1 EIF1B YPEL5 PHF1 ZBTB35 TOR1AIP1 ZNF185 NCOA3 TAPT1 ABCA5 MAP1LC3B WHAMM SLC43A2 THNSL2 SLC9A8 MUC12 XRN1 ERICH1 CCNT1 CSGALNACT2 DUSP8 H4C11 ZNF326 S100A5 KAT6A MAP3K2 PPM1A MXI1 ZNF644 SETD1A SLC2A3 CWC25 KPNA5 VAPA CLSTN3 MEI1 GATA3 MLLT6 OFD1 TRAF4 ADNP2 CCDC88C KDM5A NXF1 HBP1 CD44 PTRHD1 CCNK SBNO2 SYF2 SLC22A4 TOX SH3BP5 USP38 DACT1 RIT1 TANC2 CAPN2 RC3H1 BACH1 KAT5 PTPN1 RNF19B MSC SGK1 TTBK2 TCEANC RFX2 NAPG DNAJC1 SPATA6 RELB TTC7A VPS37B CHMP1B RHOH ZBTB10 CYP2C8 CXXC5 PDE4D RARA MARCHF8 WDTC1 MPL ICAM3 EGR3 SELL CNIH2 RASGEF1B IFT20 TTLL6 BCOR BMP2 RING1 SDK2 ZXDC BAG3 ACSS2 DUSP18 TMEM176B STAT4 ATP8B2 CLIP1 HMGA2 PAFAH1B1 RAPGEF2 NIPAL2 SHTN1 KSR1 MBD5 GPRIN3 RNMT S100A6 KDM7A TNIP1 CRTC3 H2AC4 GRINA CCNY NLRP1 RIPOR1 CHKA PTGS2 ARHGAP32 DENND3 ARHGAP8 BCL2L11 LY96 FBXW4 TLE3 MTMR3 NR1D2 ZNF423 FOSL2 EFNB2 BLTP3B CCDC62 CRIM1 TMEM67 ADAM9 VAMP2 SLC7A8 ODF2L IRF1 NFIA PILRA ZNF92 RAP2C DDIT4 HERC1 ZNF426 ARMC2 PRNP NAP1L3 TTC28 PLEKHG1 TNKS HSPA13 ZNF211 MAPKAPK2 PTGER2 CDC42EP3 SPTY2D1 PELI1 PTPRC SIK3 THSD7A PABPC1L NUP88 KCNA3 CCDC149 FAM124B ATOSA DUSP4 TUBB2A SUPT3H CDKN2D TM9SF3 IMMP2L CDYL2 HNRNPLL CFAP45 TXNIP NRAS MAGT1 TNNI3K ZNF639 HDAC5 FYRD1 PTBP2 WDR45B TNFRSF10D EFEMP2 GIMAP2 CIRBP HIVEP1 EPC2 CD38 HSPA5 ZNF660 ICOSLG LRRC4C UBE2A ZC3H12C TAPBP DNAJB1 SLC2A14 GPR137B SLC41A2 FAM228B ATF3 DOCK10 TASOR2 KRTCAP3 PLEKHA3 TMF1 BRD2 USP7 ZNF33B EFHD2 MAP1S ST3GAL6 ABCA13 QKI NCOA1 USP6NL YWHAZ CCDC102B AOX1 INHBC TMEM106A RBM27 ECHDC2 SMN1 ZBTB11 ANTXR2 GGNBP2 FAM209B FHL3 SELENOS CLIC2 FGFBP2 VPS4B DYNLRB2 EBLN2 TAMALIN WIPI2 TPST1 BAG5 CUX1 DENND5A RBM11 RNF103 DYRK1B MT1F DAPK1 AKT3 KLHDC1 TMEM140 ANKRD36C ZEB2 KDM6B ZMAT1 RBM48 NPDC1 SGMS2 KCNK7 PCDH9 SGTB PER2 PTS NFIL3 UBALD2 ME3 TMEM91 DOCK8 RBM22 CDADC1 PPARA PLAA ITPRID2 BCL2A1 SPAG17 CXCL3 ITGA5 BTG2 WDFY2 PHF21A SBDS BTAF1 TNFAIP3 RAB11FIP1 ABO CYTH3 BNIP3L TCP11L2 PDZD2 NRG4 UBE2J1 ARHGEF17 DACH1 CES4A ZBTB43 TOM1 CYTH4 RGPD4 PFN2 SPPL3 FGGY CAMK1D CC2D2A GNA15 GCH1 ZNF514 HIF1A LONRF1 RERE MBNL2 NPIPB4 HLA-E PCGF1 RUNX3 CAMK2A JAK2 ZCCHC14 UBE2D2 SRGN ANKRD28 IGF1R MAPK1IP1L LRRC37A2 ARID4A QRICH1 KAT6B ZFAND3 KIFAP3 MAP4K3 ZNF496 VASH1 H1-2 FAM117A HIPK3 OSBP AOC2 EFCAB13 UBR1 WDR48 MAPK8IP3 METTL9 EFR3A GPBP1L1 CFAP20 SYT1 SLC35E4 MIER1 PDE4B ZNF165 PIK3IP1 ARHGEF40 HSD17B14 PHC1 RNF168 ZNF821 GPR75 TRPS1 TCTA ARID4B CXCL8 PRKN RNF11 HLA-F ALG10B ZNF709 UBXN7 RALGDS ZBTB4 GTF2B FOSB HLA-DPB1 CCDC126 PHF12 HSD17B11 IL13RA2 ZDHHC17 SLC30A1 RNF150 SKI SPRY1 CHRAC1 SAMD12 HUS1B PCED1A RGS13 FNBP1 PRDM8 NAB1 ZNF264 DOCK6 SENP2 NSUN6 COL5A1 RSBN1 ACRBP ICAM1 DDA1 RUNX2 ARRDC2 MAML3 CMTM6 AFF4 BZW1 LY6G6C GNA13 LANCL2 FOXJ3 BCL7B OGT UPP1 EPSTI1 RIMKLB BTN3A1 PPP3R1 EAPP RIOK3 GLIPR1 SBF2 CLEC2D PCNX2 SLC25A27 AGO2 VEZT NPIPA7 IER5 ZFC3H1 PGGHG CA5B YJU2 ROBO4 EXOC4 BCAS2 PATL2 PRR5-ARHGAP8 AHR ZNF713 ZNF267 DCTN4 ANKRD42 MTF1 BMF CD69 DNAJC3 HERPUD2 PRXL2C DYRK1A FEM1B PRKAR1A PBX1 IKZF5 PIM2 FAM193A DENND4A FBXL13 ANKRD37 CD70 FMR1 TRAF3IP2 RPS6KA5 IP6K2 SERINC5 TCF7L2 RNPC3 OSR2 TRIM8 BHLHE40 STX3 KMT2E ZNF44 MALT1 CCNL1 MNT CAPRIN2 ARRDC3 OSGIN2 TGOLN2 EVL OTUD5 CD99 ALKBH7 MCL1 BCLAF1 PDE6G F11R TC2N PGM2L1 PPP6C ZBTB21 RCVRN HLA-DQA2 RGCC CREBBP RCAN3 MLXIP BIN3 PLEKHO1 CPQ GPR183 ZNF474 PLA2G6 PHLDA1 CRHBP ZC2HC1A MAPK15 CDC42 ID2 JOSD1 BMPR2 S1PR2 ZNF454 S100A10 PLEKHG2 MAP4K5 SDE2 SLC39A8 YTHDC1 GPCPD1 SERPINE1 SLC4A5 PLXDC2 ZPBP GAB1 LGALS8 SCAF11 IRS2 HYDIN NPIPB3 PPP4R2 ZNF189 IFI44 ISG20 UBE2D1 GPBP1 TFPI TP53INP1 PCDHB14 PYGM TAB2 TMEM176A GNAS CUL4A AGO4 VAMP5 COPS2 PI4KA FAM168B BAZ2A CTRC RNF19A PPIL4 GALNT2 ZNF385A GDPD3 SNAPC1 ATP6V0C PNISR FAXDC2 MBIP GBP2 USF2 ZDHHC11 NR4A3 FBXO15 RAPGEF6 MT1X PPP2CA KANSL1L HLA-C RAB11FIP2 SYAP1 CLK1 RNF4 ANKRA2 DUSP1 RFX3 INAFM2 PNMA1 LAPTM5 GBP3 BTN2A2 EPS15 TRIM24 RBM7 STOX2 ZNF268 TNFRSF9 POFUT2 PHYKPL DDX3X ERMAP RSPH4A FAM177A1 TMEM170A RNF10 CHST11 ZNF711 CLK3 INVS ZFAND2A LRRC8A DYRK3 TCEA2 NDUFA10 CNBD2 SLC71A1 APPL2 STX11 MAN1A1 SMAD3 PYROXD1 USP16 PBX2 REPS2 FRS2 CHD6 GNAI3 TSPYL2 RBM5 OSCP1 UTY IL11 GH1 ZMYND12 TSC22D3 ITGA9 TRAPPC4 RYBP PAPOLA AFF3 SECISBP2L IRF2BP2 SLAIN2 IER2 PNP STRC REL ARL8A ZBTB1 ITGAV MIER3 STX16 SYTL3 GARIN1A FBXL20 TICAM1 FOSL1 CTSS SAP30BP GSAP SUSD6 TMEM243 S1PR1 MAP3K14 PRDM1 ASXL1 CALN1 CMTM2 DST NECAP1 AK1 RALGAPA1 ZNF350 AASS CIRSR GASK1B CD55 AOAH PCGF5 RBPMS XAF1 CAST BMP6 BIRC2 FBXW7 SAT1 UBD
